Gene lists read by software from the paper's tables and supplementary files (Rummagene). Names were converted to human gene symbols, whatever the organism studied; row order is not kept.

Genes (659): ABCC10 ACSL4 ACTR3B ADA ADAMDEC1 ADCY7 ADGRL2 ADM ADORA2B AGFG1 AGPAT5 AGTPBP1 AK2 AKT3 AMD1 ANGPT1 ANGPTL4 ANKRD11 ANKRD27 ANP32B ANP32E ANXA1 APBA2 APOBEC3A APOBEC3B APOBEC3C ARHGEF2 ARHGEF4 ARHGEF9 ARL4C ARPC5 ART3 ASNS ASS1 ATP11A ATP1B3 BACE2 BAG2 BBOX1 BCL11A BICD2 BID BIRC5 BOP1 BTBD3 BTG3 BTN3A2 BTN3A3 BUB1 C1GALT1 C1R C1S C21orf91 C3 CALB2 CALD1 CALML4 CALR CALU CAPN6 CASP1 CAV2 CAVIN3 CBFB CBS CCL5 CCL8 CCNA2 CCNB2 CCNE1 CCR1 CD14 CD163 CD38 CD44 CD47 CD58 CD59 CD82 CD86 CDC123 CDC20 CDC42EP1 CDC5L CDC7 CDH3 CDK18 CDK2AP1 CDKN2A CDKN2C CEBPB CEBPG CENPA CENPF CENPN CEP170 CEP55 CEP57 CFLAR CHD1L CHD7 CHEK1 CHI3L1 CHI3L2 CHORDC1 CHST2 CHST3 CHST6 CKS1B CKS2 CLCN4 CLEC7A CLIC4 CMC2 CNOT1 CORO1C CREB3L2 CREG1 CRYAB CSRP2 CSTB CTPS1 CTSB CTSC CTSL CTSS CX3CL1 CXCL10 CXCL11 CXCR4 CYB5R2 CYLD CYP27A1 CYRIA CYTH1 DAPK1 DBF4 DCLRE1C DDIT4 DDX21 DDX39A DEF8 DEK DENND2B DEPP1 DESI2 DKC1 DLGAP5 DNAJB6 DNAJC9 DNMT1 DOK5 DONSON DPYSL2 DRC9 DSC2 DSC3 DSE DSG2 DSG3 DZIP1 E2F3 ECHDC1 EHD1 EIF3B ELF4 ELF5 EMC8 EN1 ENO1 EPB41L2 EPHB3 ERP44 ETV6 EZH2 FABP5 FAF1 FAM171A1 FANCA FANCL FAS FBL FERMT1 FLNA FNDC3B FNTA FOLR1 FOXC1 FOXM1 FSCN1 FXYD5 FXYD6 FYN FZD7 GABBR2 GABRE GABRP GAL GART GBP1 GCSH GDI2 GEMIN4 GGH GLIPR1 GLS GMDS GMPS GNLY GOLT1B GPM6B GPR161 GPRC5B GPSM2 GPX7 GSTP1 GTF2A1L GTPBP2 GTPBP4 GTPBP8 GTSE1 GZMB H4C3 HACD1 HCK HDGF HEBP2 HECA HERC5 HIF1A HJURP HLA-A HLA-B HLA-DOB HLA-E HLA-F HLA-G HMGA1 HMGN4 HNRNPH3 HOMER3 HPSE HSPA14 HTATIP2 ICAM1 ID4 IFI16 IFI30 IFIH1 IFNAR2 IFNGR1 IFRD1 IGF2BP2 IGF2BP3 IL15RA IL27RA IL32 ILF2 IMPA2 INTS13 IPO5 IRAK1 IRF1 ITGA6 ITGB1BP1 ITGB2 ITM2C IVNS1ABP JRKL KANK1 KARS1 KCMF1 KCNJ2 KCNN4 KCTD14 KHDRBS3 KIF18B KIF20A KIF2C KIF4A KIFC1 KLF11 KLF5 KLF6 KLHL21 KLHL24 KLHL7 KLK5 KLK6 KLK7 L1CAM LAD1 LAMP2 LAMP3 LAPTM5 LARP4B LBR LCP1 LDHB LILRB2 LIMS1 LMNB1 LMO4 LRFN4 LRP8 LRRC8D LSM2 LTBP1 LY75 LYN MAFF MAGED4B MALL MALT1 MAP4K4 MAPRE2 MARCKS MBNL1 MBP MCAM MCCC1 MCM10 MCM2 MCM3 MCM4 MCM5 MCM6 MCM7 MCUR1 ME1 ME2 MELK MEMO1 MET MEX3C MFGE8 MFHAS1 MFSD12 MIA MICALL1 MID1 MMP12 MMP7 MORC2 MPZL1 MPZL2 MRPL15 MRPL9 MSH2 MSL3 MSLN MSN MTMR2 MTPAP MX2 MYBL1 MYC MYO10 N4BP1 NAB1 NASP NCAPD2 NCAPG NCAPG2 NCK1 NCK2 NDC80 NDRG1 NDRG2 NDUFAF4 NEK2 NFE2L3 NFIB NFIL3 NFKBIE NMB NMI NMT2 NOTCH1 NPC1 NRAS NRTN NT5C2 NT5DC2 NUP205 NUP88 NUP93 OAZ1 ODC1 OGFRL1 OPTN OSBPL3 PABPC4 PADI2 PAFAH1B1 PAK1IP1 PALM2AKAP2 PAPSS1 PBK PCOLCE2 PDIA6 PDXK PELI1 PERP PFDN2 PFN2 PGBD5 PGM1 PHACTR2 PHGDH PHLDA1 PICALM PIK3CD PIM1 PIMREG PIR PITPNA PKP1 PLA2G4A PLAA PLAAT1 PLAGL1 PLAUR PLCG2 PLEKHB1 PLEKHF1 PLEKHO1 PLIN2 PLOD1 PLOD3 PLS3 PLSCR1 PLXNA1 PNRC1 PODXL POLR1C POLR1E POLR2F PPP1CB PRAME PRDX4 PRDX6 PRKCA PRKD3 PRKDC PRKX PRNP PROM1 PSAT1 PSIP1 PSMB2 PSMB4 PSMB9 PSMG1 PSTPIP2 PTCH1 PTDSS1 PTGS2 PTK7 PTPN2 PTPRK PTPRZ1 PTTG1 PUM3 PUS1 PUS7 PXDC1 QKI RAB27A RAD51AP1 RAI14 RANBP1 RAP2A RAP2B RARRES1 RASSF4 RBM15 RBM38 RBMS1 RCAN1 RCN1 RDX REXO2 RFC4 RGCC RGL1 RGS10 RHBDL2 RHEB RIF1 RIPK2 RNASEH1 RND3 RNF138 RNF144A ROPN1 RPIA RPL39L RPP25 RPS6KA3 RRAGD RRAS2 RRP1 RSU1 RTP4 RUBCNL RUNX3 RYR1 S100A1 S100A10 S100A6 S100B SACS SAP30 SATB1 SAV1 SCARB1 SCHIP1 SCPEP1 SCRG1 SDCBP SEH1L SEPHS1 SERBP1 SERPINB5 SERPINE2 SERPINH1 SERTAD2 SF3B3 SFN SFRP1 SFT2D2 SGK1 SH3BGRL3 SIGMAR1 SINHCAF SIRPA SIX3 SKP2 SLAMF8 SLC15A1 SLC16A1 SLC26A2 SLC2A3 SLC39A14 SLC43A3 SLC5A6 SLC66A2 SLC6A14 SLC7A1 SLC7A5 SLC7A7 SLC9A6 SLPI SMC2 SMC4 SMCO4 SMOX SMURF2 SNRPD1 SOCS5 SOD2 SOS1 SOSTDC1 SOX10 SPHK1 SRD5A1 SRGN SRPK1 SSRP1 ST14 ST8SIA1 STEAP3 STIL STK24 STK38 STMN1 SUN2 SYNCRIP SYNM TACC3 TAF1D TAGLN2 TAP1 TASOR2 TBC1D1 TBC1D4 TCEAL9 TCF7L1 TCOF1 TEAD4 TENT4A TES TEX10 TEX30 TFDP1 TFEC TGFBI THEMIS2 TIMM44 TIMP2 TLCD3A TLE4 TLR2 TM4SF1 TMEFF1 TMEM123 TMEM158 TNFAIP3 TNFRSF21 TP53BP2 TPGS2 TPI1 TPM4 TPX2 TRIM2 TRIM29 TRIP13 TRMT11 TSPYL5 TTK TTLL4 TUBGCP3 UBA2 UBAP2 UBD UBE2E3 UCHL1 UCHL3 UCK2 UGP2 UPF2 UPF3B UPP1 UQCRH USP1 VASH2 VCAM1 VCL VEGFA VGLL1 VGLL4 VIM VLDLR WARS1 WDR43 WTAP WWTR1 XPNPEP1 YBX1 YBX3 YEATS2 YES1 YWHAQ ZIC1 ZNF267 ZNF292 ZNF532 ZPR1
Column: 41598_2019_51453_MOESM2_ESM.xlsx-TN-OverExpressed_Probesets-geneSymbol
Caption: We identified 68**1**  Supplementary Table 1

Paper: PMC6797726
